Paper: PMC4682179
Gene lists read by software from the paper's tables and supplementary files (Rummagene). Names were converted to human gene symbols, whatever the organism studied; row order is not kept.

Column: srep18048.nxml--Accession_no
Caption: 117/114, and protein ratios contributed by at least two peptide ratios are listed in **Table 2**  Proteomic profiling in urine among post-exposure office workers (115/114), pre-exposure welding workers (116/114) and post-exposure welding workers (117/114) using iTRAQ coupled with LC-MS/MS115/114A1AG1ALBUAMBPAPODCD44CD59CO1A1CO1A2FLNAIGHG2IGKCKNG1LAC2OSTPP3IP1PGBMPIGRPTGDSRNAS1RRP12SCG1UROMYIPF3ZA2G
Genes (13): KNG1, CD44, RRP12, PIGR, CHGB, PTGDS, CD59, AMBP, ORM1, AZGP1, YIPF3, APOD, FLNA
